Paper: PMC12625058
Gene lists read by software from the paper's tables and supplementary files (Rummagene). Names were converted to human gene symbols, whatever the organism studied; row order is not kept.

Column: 12864_2025_Article_12255.nxml-Table_4-Nearest_genes
Genes (14): AKAP12, AP5B1, ASCC3, BIRC6, DLGAP2, GRID1, KAT5, KCND2, NDUFAF5, RCC1L, RNF17, SEL1L2, SPATS2, ZZEF1
